Source: Rummagene, which extracts columns of genes from supplementary tables. Genes are given as human symbols even where the study used another organism, and not in the table's order.

Genes (8): CDK7, RIGI, USP18, GAPDH, HSPA5, TNFAIP3, STAT1, IRF1
Column: 41419_2023_5892_MOESM2_ESM.docx-3-RT-qPCR
Caption: Supplement

Paper: PMC10310775
